Paper: PMC6544541
Gene lists read by software from the paper's tables and supplementary files (Rummagene). Names were converted to human gene symbols, whatever the organism studied; row order is not kept.

Column: EMS82416-supplement-Supplementary_Table_1.xlsx-Beta_coefficients-symbol
Caption: time course was performed and mapped onto pseudo-time (Fig. 3a, Extended Data Fig. 6a, **Table S1**)
Genes (117): ARID3A, ARNT, BCL6, CDX2, CEBPA, CREB1, CRX, CTCF, DUX4, E2F4, E2F6, EGR1, ELK4, ESR2, FOS, FOSL1, FOSL2, FOXA1, FOXA2, FOXD1, FOXD3, FOXF2, FOXH1, FOXO1, FOXP1, FOXP2, FOXQ1, GABPA, GATA1, GATA2, GATA3, GATA4, GFI1, GFI1B, HLTF, HNF4G, HOXA5, HOXA9, HOXC9, INSM1, IRF1, IRF2, JUN, JUNB, JUND, KLF1, KLF4, KLF5, LHX3, MAFF, MAFK, MECOM, MEF2C, MYB, MYC, MYCN, MYOD1, MYOG, MZF1, NFATC2, NFE2L2, NFIC, NFIL3, NFYA, NFYB, NKX2-5, NOBOX, NR2C2, NR2E3, NR4A2, NR5A2, NRF1, PAX2, PAX5, PAX6, PBX1, PLAG1, POU2F2, POU5F1, PPARG, PRDM1, REL, RELA, REST, RFX1, RORA, RREB1, RUNX1, SOX10, SOX17, SOX2, SOX3, SOX5, SOX6, SOX9, SP1, SP2, SPIB, SPZ1, SREBF1, SREBF2, SRY, STAT1, STAT3, STAT4, STAT6, TBP, TCF12, TCF7L2, THAP1, USF1, USF2, YY1, ZBTB33, ZEB1, ZNF263, ZNF354C

Column: EMS82416-supplement-Supplementary_Table_1.xlsx-Beta_coefficients-name
Caption: time course was performed and mapped onto pseudo-time (Fig. 3a, Extended Data Fig. 6a, **Table S1**)
Genes (364): ALX3, ATF4, ATF7, BARHL2, BARX1, BATF3, BCL6B, BHLHE22, BHLHE23, BHLHE40, BHLHE41, BSX, CDX1, CDX2, CEBPA, CEBPB, CEBPD, CEBPE, CEBPG, CENPB, CLOCK, CREB1, CREB3, CREB3L1, CTCF, CUX1, CUX2, DBP, DLX6, DMRT3, DUX4, DUXA, E2F1, E2F2, E2F3, E2F4, E2F6, E2F7, E2F8, EBF1, EGR1, EGR2, EGR3, EGR4, EHF, ELF1, ELF3, ELF4, ELF5, ELK1, ELK3, ELK4, EMX1, EMX2, EN1, EN2, EOMES, ERF, ERG, ESR1, ESR2, ESRRB, ESX1, ETS1, ETV1, ETV2, ETV3, ETV4, ETV5, ETV6, EVX1, EVX2, FEV, FIGLA, FLI1, FOS, FOSL1, FOSL2, FOXA1, FOXB1, FOXC1, FOXC2, FOXD1, FOXD2, FOXF2, FOXG1, FOXH1, FOXI1, FOXL1, FOXO3, FOXO4, FOXO6, FOXP1, FOXP2, FOXP3, GATA2, GATA3, GATA5, GBX1, GBX2, GCM1, GCM2, GLI2, GLIS1, GLIS2, GLIS3, GMEB2, GRHL1, GSC, GSC2, GSX1, GSX2, HES5, HES7, HESX1, HEY1, HEY2, HIC2, HINFP, HLF, HLTF, HMBOX1, HNF1A, HNF1B, HNF4G, HOXA10, HOXA13, HOXA2, HOXA5, HOXB13, HOXB2, HOXB3, HOXC10, HOXC11, HOXC12, HOXC13, HOXD11, HOXD12, HOXD13, HSF1, HSF2, HSF4, ID4, INSM1, IRF1, IRF2, IRF7, IRF8, IRF9, ISL2, ISX, JDP2, JUN, JUNB, JUND, KLF13, KLF14, KLF16, KLF5, LBX1, LBX2, LEF1, LHX2, LHX6, LHX9, LIN54, LMX1A, LMX1B, MAFF, MAFG, MAFK, MAX, MEF2A, MEF2B, MEF2C, MEF2D, MEIS1, MEIS2, MEIS3, MEOX1, MEOX2, MGA, MIXL1, MLX, MLXIPL, MNT, MNX1, MSC, MSX1, MSX2, MTF1, MYBL1, MYBL2, MYF6, MZF1, NEUROD2, NEUROG2, NFAT5, NFATC1, NFATC2, NFATC3, NFE2, NFIA, NFIC, NFIL3, NFIX, NFKB1, NFKB2, NFYA, NFYB, NHLH1, NKX2-3, NKX2-8, NKX3-2, NKX6-1, NKX6-2, NOTO, NR2C2, NR2F1, NR3C1, NR3C2, NR4A2, NRF1, NRL, OLIG1, OLIG2, OLIG3, ONECUT1, ONECUT2, ONECUT3, OTX1, OTX2, PAX1, PAX3, PAX4, PAX5, PAX7, PAX9, PBX1, PDX1, PHOX2A, PITX3, PKNOX1, PKNOX2, PLAG1, POU1F1, POU2F1, POU2F2, POU3F1, POU3F2, POU3F3, POU3F4, POU4F1, POU4F2, POU4F3, POU5F1B, POU6F1, POU6F2, PPARG, PRDM1, PROP1, PROX1, PRRX1, RARA, RAX, RAX2, REL, RELA, REST, RFX2, RFX3, RFX4, RFX5, RHOXF1, RORA, RREB1, RUNX1, RUNX2, RUNX3, RXRB, RXRG, SCRT1, SCRT2, SHOX, SMAD3, SNAI2, SOX10, SOX21, SOX4, SOX8, SOX9, SP1, SP2, SP3, SP4, SP8, SPDEF, SPI1, SPIB, SPIC, SREBF1, SREBF2, SRF, SRY, STAT1, STAT3, TBP, TBR1, TBX1, TBX15, TBX19, TBX2, TBX20, TBX21, TBX4, TBX5, TBXT, TCF3, TCF4, TCF7L2, TEAD1, TEAD3, TEAD4, TEF, TFAP2A, TFAP2B, TFAP2C, TFAP4, TFCP2, TFE3, TFEB, TFEC, TGIF1, TGIF2, THAP1, TP53, TP63, TP73, UNCX, USF1, USF2, VAX1, VAX2, VENTX, VSX1, VSX2, XBP1, YY1, YY2, ZBED1, ZBTB18, ZBTB33, ZBTB7A, ZBTB7B, ZBTB7C, ZEB1, ZIC1, ZIC3, ZIC4, ZNF143, ZNF263, ZNF354C, ZNF410, ZNF740
